Paper: PMC10924944
Source: Rummagene, which extracts columns of genes from supplementary tables. Genes are given as human symbols even where the study used another organism, and not in the table's order.

Column: 42003_2024_5980_MOESM1_ESM.pdf-1-Cohorts
Genes (30): AKAP12, AMOTL1, AOC3, BNC2, CACNA2D1, CALD1, CRYAB, DDR2, DPYSL3, FBXL7, FRMD6, HEG1, IL1R1, JAM3, LAYN, MGP, MITF, MPDZ, MSRB3, NAP1L3, PALLD, PEG3, PTPRM, SPOCK1, SSPN, TAGLN, TIMP2, TNS1, TSHZ3, TSPYL5

Column: 42003_2024_5980_MOESM3_ESM.xlsx-S2-Supplementary_Data_1_Cell_death-related_genes
Genes (55): AEBP1, AIMP2, AR, ATP13A2, BCL2, BCL2L11, BNIP3, CASP8, CD40, CDKN2A, CFLAR, CYLD, DIABLO, DNMT1, EGFR, FLT3, GPX4, HK1, HMGB1, HSP90AA1, HSPA4, ID1, IFNAR1, IL6, ITPR1, LEF1, MAPK1, MAPK8, MDM2, MIF, MPG, MRTFA, MTOR, MYC, NAMPT, NEDD8, NLRP3, OAS1, OTULIN, PANX1, PLK1, PMAIP1, PRMT1, RIPK1, SIRT3, SLC39A7, SLC8A1, SQSTM1, STAT3, STUB1, TFEB, TLR4, TNFSF10, USP22, ZBP1

Column: 42003_2024_5980_MOESM4_ESM.xlsx-S3-Supplementary_Data_2_8403interaction
Genes (876): ABL1, ACAA2, ACER2, ACKR3, ACO1, ACOT1, ACSL4, ACVR1, ADCY1, ADORA1, ADORA2A, ADRB2, AEBP2, AGPAT3, AGPS, AGT, AGTR2, AHCY, AIFM1, AIM2, AIMP2, AKR1C2, AKR1C3, AKT1, AKT2, AKT3, ALB, ALDH3A2, ALOX12, ALOX12B, ALOX15, ALOX15B, ALOX5, AMBRA1, ANXA1, ANXA6, APAF1, APIP, AQP3, AQP5, AR, ARF6, ARHGEF2, ARRB2, ARRDC3, ASNS, ATAD5, ATF2, ATF3, ATF4, ATF6, ATG12, ATG13, ATG14, ATG16L1, ATG2A, ATG3, ATG4D, ATG5, ATG7, ATM, ATP13A2, ATP2A1, ATP6V0A1, ATP6V0A2, ATP6V0B, ATP6V0C, ATP6V0D1, ATP6V0D2, ATP6V0E1, ATP6V0E2, ATP6V1A, ATP6V1B1, ATP6V1B2, ATP6V1C1, ATP6V1C2, ATP6V1D, ATP6V1E1, ATP6V1E2, ATP6V1G1, ATP6V1G2, ATP6V1H, AURKA, AVEN, AVP, BACH1, BAD, BAG3, BAG5, BAK1, BAP1, BAX, BBC3, BCAP31, BCAT2, BCL10, BCL2, BCL2A1, BCL2L1, BCL2L10, BCL2L11, BCL2L2, BCL3, BDNF, BECN1, BID, BIK, BIRC2, BIRC3, BIRC6, BLOC1S2, BMAL1, BMF, BMP4, BMP5, BNIP3, BNIP3L, BOK, BRCA1, BRCA2, BRD3, BRD4, BRD7, BRPF1, BTK, CA9, CALCOCO2, CALR, CAMKK2, CAMP, CAPN2, CAPNS1, CASP1, CASP10, CASP2, CASP3, CASP4, CASP5, CASP6, CASP7, CASP8, CASP8AP2, CASP9, CAV1, CCAR2, CD27, CD28, CD38, CD3E, CD44, CD5, CD70, CD74, CD82, CDC42, CDH1, CDIP1, CDK5, CDK5R1, CDKN1A, CDKN2A, CDKN2D, CDO1, CEBPB, CEBPG, CFLAR, CHEK2, CHMP2B, CHMP3, CHMP4A, CHMP4B, CHMP4C, CHMP5, CHMP6, CHMP7, CHUK, CIDEB, CLU, CP, CRADD, CREB3, CRIP1, CS, CSF2, CSF2RB, CSNK2A1, CSNK2A2, CTH, CTNNA1, CTNNB1, CTSB, CTSC, CTTN, CUL1, CUL3, CUL4A, CUL5, CX3CL1, CX3CR1, CXCL12, CXCL8, CYBB, CYCS, CYLD, DAB2IP, DAP3, DAPK1, DAPK2, DAXX, DCAF12, DCN, DDIT4, DDX3X, DDX47, DDX5, DECR1, DEPDC5, DEPTOR, DFFB, DHX9, DIABLO, DIAPH1, DLD, DNAJB6, DNAJC10, DPP4, DUOX1, DUSP1, DYRK2, E2F1, E2F2, EEF1A1, EEF1A2, EGFR, EHMT2, EIF2AK3, EIF2AK4, EIF2S1, EIF4E, EIF4G1, EIF4G3, EIF5A, ELAVL1, ENDOG, ENO1, ENPP2, EP300, EPAS1, EPHA2, EPM2A, EPO, ERBB3, ERCC4, ERCC6, ERN1, ERN2, ERP29, ESR1, ESR2, EXOC1, EXOC4, EXOC7, EXOC8, EYA1, EYA2, EYA3, FADD, FADS1, FADS2, FAF1, FAIM, FAIM2, FANCD2, FAS, FASLG, FBXO7, FBXW7, FEM1B, FEZ1, FEZ2, FGA, FGB, FGF10, FGFR1, FGFR3, FGG, FH, FHIT, FIS1, FLCN, FLT3, FNIP2, FOXK1, FOXK2, FOXO1, FOXO3, FTH1, FTL, FYCO1, FZD5, FZD7, G0S2, G6PD, GABARAP, GABARAPL1, GABARAPL2, GABPB1, GAPDH, GATA4, GBA1, GCLC, GCLM, GDF15, GDNF, GFRAL, GGCT, GHITM, GLRX5, GLS2, GNAI2, GNAI3, GOLGA2, GOT1, GPER1, GPT2, GPX1, GPX2, GPX4, GSDMC, GSDMD, GSK3A, GSK3B, GSS, GSTP1, GZMA, GZMB, HAX1, HBA1, HDAC1, HDAC6, HGF, HIF1A, HIP1, HIP1R, HIPK2, HMGB1, HMGB2, HMGCR, HMOX1, HNF4A, HNRNPK, HRAS, HRK, HSP90AA1, HSPA1A, HSPA1B, HSPA4, HSPA5, HSPB1, HSPB8, HTRA2, HTT, HYAL2, ICAM1, IDH2, IFI16, IFI6, IFNA1, IFNAR1, IFNB1, IFNG, IGF1, IKBKB, IKBKE, IKBKG, IL10, IL10RA, IL12A, IL17A, IL17RA, IL18, IL1A, IL1B, IL1R1, IL1RAP, IL2, IL20RA, IL27, IL3, IL33, IL3RA, IL4, IL6, IL6R, IL7, IL9, ING2, ING5, INHBA, INHBB, INS, IRAK1, IRAK2, IRAK3, IRAK4, IREB2, IRF1, IRF2, ISCU, ITGA6, ITGAV, ITGB4, ITPR1, IVNS1ABP, JAK2, JDP2, JMY, JUN, KAT5, KDM1A, KDM3B, KDM4A, KDR, KEAP1, KIF2C, KITLG, KRAS, LAMP1, LAMP2, LAMP3, LARP1, LCK, LEP, LEPR, LGALS3, LIG3, LMNA, LRP1, LRRK2, LRSAM1, LTBR, MADD, MAFG, MAGEA3, MAGED1, MAL, MAP1LC3A, MAP1LC3B, MAP1LC3C, MAP2K5, MAP2K6, MAP3K11, MAP3K14, MAP3K5, MAP3K7, MAPK1, MAPK14, MAPK3, MAPK7, MAPK8, MAPK8IP1, MAPK8IP2, MAPK9, MAPT, MCL1, MCOLN1, MDM2, MDM4, MEFV, MELK, MET, MFF, MFN2, MFSD8, MIF, MKNK2, MLH1, MLKL, MLLT1, MMP13, MMP9, MNT, MPO, MSH6, MTDH, MTMR4, MTMR9, MTOR, MUL1, MYB, MYBBP1A, MYD88, NAIP, NAMPT, NBN, NCF2, NCK1, NCK2, NCOA3, NDUFS3, NEDD4, NEDD4L, NEDD8, NF1, NF2, NFE2L2, NFKB1, NFKBIA, NFS1, NGB, NGF, NGFR, NHERF1, NKX3-1, NLE1, NLRC4, NLRP3, NLRP6, NLRP9, NME5, NOC2L, NOD1, NOD2, NOG, NONO, NOS2, NOS3, NOX1, NOX3, NOX4, NPC1, NPRL2, NQO1, NR1D1, NR1D2, NR4A1, NR5A2, NRAS, NRP1, NTRK1, OAS1, OGG1, OPA1, OPTN, ORMDL3, P2RX7, P2RY2, P4HB, PAK2, PANX1, PARK7, PARL, PARP1, PARP2, PAWR, PCBP1, PCBP2, PCK2, PDCD6, PDIA3, PDK1, PDK2, PDPK1, PDX1, PEBP1, PELI3, PEX10, PEX2, PEX3, PEX6, PF4, PFKL, PGAM5, PGD, PHIP, PIAS4, PIDD1, PIH1D1, PIK3C2A, PIK3C3, PIK3CA, PIK3CB, PIK3CD, PIK3CG, PIK3R1, PIK3R2, PIK3R3, PIK3R4, PIK3R5, PINK1, PIP4K2A, PIP4K2C, PIR, PLA2G6, PLAUR, PLCG1, PLIN2, PLK3, PMAIP1, PML, POLB, POU4F1, POU4F2, PPARA, PPARD, PPIF, PPM1B, PPM1F, PPP1CA, PPP1R13B, PPP1R15A, PPP2R1A, PPP2R1B, PPP3CA, PPP3CB, PPP3R1, PPP3R2, PRDX1, PRDX2, PRDX6, PRELID1, PRKAA1, PRKAA2, PRKAB1, PRKACA, PRKACB, PRKACG, PRKAR1A, PRKAR1B, PRKAR2A, PRKAR2B, PRKCA, PRKCD, PRKD1, PRKDC, PRKX, PRNP, PROC, PROCR, PSAT1, PSEN1, PSMD10, PSME3, PTEN, PTGIS, PTGS2, PTH, PTPN1, PTPN2, PTPN22, PTPRC, PYCARD, RAB39B, RAB3GAP2, RAB7A, RAB8A, RAD9A, RAF1, RALB, RB1, RB1CC1, RBCK1, RELA, RET, RFFL, RHEB, RHOA, RHOT1, RHOT2, RIPK1, RIPK2, RIPK3, RND3, RNF146, RNF152, RNF31, RNF41, ROCK1, ROCK2, ROS1, RPL26, RPL8, RPS27L, RPS3, RPS6KB1, RPS7, RPTOR, RRAGA, RRAGB, RRAGC, RRAGD, RRM2, RRM2B, RRN3, RRP8, S100A8, S100A9, SAT2, SCD, SCFD1, SCP2, SERPINE1, SESN1, SESN2, SFN, SFPQ, SFRP1, SFRP2, SGMS1, SGPP1, SH3BP4, SH3RF1, SHH, SIAH1, SIAH2, SIRT1, SIRT2, SIRT3, SIVA1, SLC11A2, SLC1A5, SLC25A28, SLC25A4, SLC25A5, SLC2A1, SLC2A3, SLC39A14, SLC3A2, SLC40A1, SLC7A11, SLC7A5, SMAD3, SMAD7, SMCR8, SNAI1, SNAI2, SNCA, SNW1, SNX32, SNX4, SNX5, SNX6, SNX7, SOCS1, SOD1, SOD2, SORT1, SP1, SP100, SPI1, SPTLC1, SPTLC2, SQSTM1, SRC, SREBF1, SREBF2, SRXN1, SST, STAT3, STEAP3, STK11, STK24, STK25, STK3, STK4, STRADB, STX4, SUV39H1, SYVN1, TAB2, TAB3, TAF9, TAF9B, TBK1, TCF7L2, TECPR1, TERT, TF, TFAM, TFAP2A, TFAP2C, TFR2, TFRC, TGFB1, TGFB2, TGFBR1, THBS1, TICAM1, TIMM50, TIMM9, TIMP2, TIMP3, TIRAP, TLR3, TLR4, TMBIM6, TMC8, TMEM39A, TMEM59, TNF, TNFAIP3, TNFRSF10A, TNFRSF10B, TNFRSF10C, TNFRSF10D, TNFRSF12A, TNFRSF1A, TNFRSF1B, TNFRSF25, TNFSF10, TNFSF12, TOPORS, TP53, TP53BP2, TP53INP1, TP63, TP73, TPCN2, TRADD, TRAF1, TRAF2, TRAP1, TRIB3, TRIM13, TRIM14, TRIM21, TRIM27, TRIM5, TRIM8, TSC1, TSC2, TSC22D3, TSPO, TXNDC12, TXNRD1, TYROBP, UACA, UBB, UBC, UBE4B, UBQLN1, UBQLN2, UBQLN4, UCHL1, ULK1, ULK2, UNC5B, USP13, USP28, USP30, USP33, USP7, UVRAG, VDAC1, VDAC2, VLDLR, VPS13C, VPS26A, VPS26B, VPS35, WDR24, WDR41, WDR45, WFS1, WIPI1, WIPI2, WNT4, WWOX, WWTR1, XBP1, XIAP, YWHAE, ZBP1, ZEB1, ZNF385A, ZNF622

Column: 42003_2024_5980_MOESM4_ESM.xlsx-S3-Unnamed_1
Genes (904): AATF, ABL1, ABL2, ACAA2, ACADSB, ACER2, ACO1, ACOT1, ACSL1, ACSL3, ACSL4, ACSL5, ACSL6, ACVR1, ACVR1B, ADCY1, ADORA1, ADRB2, AGT, AGTR2, AIFM2, AIM2, AKR1C1, AKR1C2, AKT1, AKT2, AKT3, ALB, ALDH3A2, ALOX12B, ALOX15, ALOX15B, ALOX5, AMBRA1, ANXA1, ANXA6, APAF1, AQP3, AQP5, AR, ARF6, ARHGEF2, ARRB2, ASAH2, ATAD5, ATF2, ATF3, ATF4, ATF6, ATG12, ATG13, ATG14, ATG16L1, ATG2A, ATG3, ATG4D, ATG5, ATG7, ATM, ATP13A2, ATP2A1, ATP2A3, ATP6V0A1, ATP6V0A2, ATP6V0B, ATP6V0C, ATP6V0D1, ATP6V0D2, ATP6V0E1, ATP6V0E2, ATP6V1A, ATP6V1B1, ATP6V1B2, ATP6V1C1, ATP6V1C2, ATP6V1E1, ATP6V1E2, ATP6V1G1, ATP6V1G2, ATP6V1H, AURKA, AVEN, AVP, BACH1, BAD, BAG3, BAG5, BAK1, BAP1, BAX, BBC3, BCAP31, BCAT2, BCL10, BCL2, BCL2A1, BCL2L1, BCL2L10, BCL2L11, BCL2L12, BCL2L14, BCL2L2, BCLAF1, BDKRB2, BDNF, BECN1, BID, BIRC2, BIRC3, BIRC6, BLOC1S2, BMAL1, BMF, BMP4, BMP5, BMPR1B, BNIP3, BNIP3L, BRCA1, BRCA2, BRD2, BRD3, BRD4, BRD7, BRPF1, BRSK2, BTK, C9orf72, CA9, CALCOCO2, CALR, CAMKK2, CAMP, CAPN1, CAPN2, CAPNS1, CASP1, CASP10, CASP2, CASP3, CASP4, CASP5, CASP6, CASP7, CASP8, CASP8AP2, CASP9, CAV1, CCAR2, CD24, CD27, CD28, CD38, CD3E, CD44, CD5, CDC42, CDCA3, CDH1, CDK5, CDK5R1, CDKN1A, CDKN2A, CDKN2D, CDO1, CEBPB, CEBPG, CFLAR, CHAC1, CHEK2, CHMP2A, CHMP2B, CHMP3, CHMP4A, CHMP4B, CHMP4C, CHMP5, CHMP6, CHMP7, CHUK, CIB1, CIDEB, CISD2, CLEC16A, CLN3, CLU, COL2A1, CP, CRADD, CREB3, CREB3L1, CS, CSF2, CSF2RB, CSNK2A1, CSNK2A2, CTH, CTNNA1, CTNNB1, CTSA, CTSB, CTSC, CTSH, CTTN, CUL1, CUL2, CUL3, CUL4A, CUL5, CX3CR1, CXCL12, CXCL2, CXCL8, CYBB, CYCS, CYLD, CYP1B1, CYP4F8, DAB2IP, DAP3, DAPK1, DAPK2, DAPK3, DAXX, DCAF7, DDIT3, DDIT4, DDX3X, DDX47, DEDD, DEDD2, DEPDC5, DEPTOR, DFFA, DFFB, DHX9, DIABLO, DIAPH1, DNAJA1, DNM1L, DPF2, DPP4, DUOX2, DUSP1, DYRK2, E2F1, E2F2, EEF1A1, EEF1E1, EGFR, EGLN2, EHMT2, EIF2AK3, EIF2AK4, EIF2S1, EIF4E, EIF4G1, EIF4G2, EIF4G3, EIF5A, ELANE, ELAVL1, ELL3, ELOVL5, ENDOD1, ENDOG, ENO1, EP300, EPAS1, EPHA2, EPM2A, EPO, ERBB3, ERCC4, ERCC6, ERN1, ESR1, ESR2, EXOC1, EXOC7, EXOC8, EYA1, EYA2, EYA3, EYA4, FADD, FAF1, FANCD2, FAR1, FAS, FASLG, FBXL2, FBXW7, FDFT1, FEM1B, FGA, FGB, FGF10, FGFR1, FGFR3, FGG, FH, FLCN, FLT3, FNIP2, FOXK1, FOXK2, FOXO1, FOXO3, FTL, FXN, FYCO1, FZD5, FZD9, G6PD, GABARAP, GABARAPL1, GABARAPL2, GAPDH, GATA1, GATA4, GBA1, GCLC, GCLM, GDNF, GFAP, GFRAL, GGCT, GLRX5, GLS2, GNAI2, GNAI3, GOLGA2, GOT1, GPER1, GPSM1, GPT2, GPX1, GPX2, GPX4, GRIA3, GSDMB, GSDMD, GSK3A, GSK3B, GSKIP, GSS, GSTP1, GZMA, HAMP, HAX1, HBA1, HDAC1, HDAC6, HDDC3, HERPUD1, HGF, HIC1, HIF1A, HIP1, HIPK1, HIPK2, HK1, HMGB1, HMGB2, HMGCR, HMOX1, HNF4A, HNRNPK, HRAS, HRK, HSF1, HSP90AA1, HSPA1A, HSPA1B, HSPA4, HSPA5, HSPB1, HTT, HYAL2, HYOU1, ICAM1, IDH1, IDH2, IFI16, IFI27, IFI6, IFNA1, IFNAR1, IFNB1, IFNG, IGF1, IKBKB, IKBKE, IKBKG, IL10, IL10RA, IL12A, IL17A, IL18, IL19, IL1A, IL1B, IL1R1, IL1RAP, IL2, IL20RA, IL27, IL3, IL33, IL3RA, IL4, IL6, IL6R, IL7, IL9, INCA1, ING2, ING5, INHBA, INHBB, INS, IRAK1, IRAK2, IRAK3, IRAK4, IREB2, IRF1, IRF2, IRGM, ISCU, ITGA6, ITGAM, ITGAV, ITPR1, IVNS1ABP, JAK2, JDP2, JMY, JUN, KAT5, KAT8, KDM1A, KDM3B, KDM4A, KDR, KIF2C, KITLG, KLHL22, KLHL24, KRAS, KRT18, LAMP1, LAMP2, LARP1, LCK, LEP, LEPR, LGALS12, LIG3, LMNA, LPAR2, LPIN1, LRP1, LRRFIP1, LRRK2, MADD, MAEL, MAGEA6, MAGED1, MAP1LC3A, MAP1LC3B, MAP1LC3C, MAP2K6, MAP3K11, MAP3K14, MAP3K5, MAP3K7, MAPK14, MAPK3, MAPK7, MAPK8, MAPK8IP2, MAPK9, MAPT, MCL1, MDM2, MDM4, MELK, MET, MFF, MFN2, MIF, MKNK2, MLKL, MMP9, MOAP1, MSH6, MSX1, MTCH1, MTF1, MTM1, MTMR3, MTMR4, MTMR8, MTOR, MTUS2, MUC1, MUL1, MYB, MYBBP1A, MYC, MYD88, MYO9B, NAIP, NAMPT, NBN, NCF2, NCK1, NCK2, NCOA3, NCOA4, NDUFA13, NEDD4, NEDD4L, NF1, NF2, NFATC4, NFE2L2, NFKB1, NFKBIA, NFS1, NGF, NKX3-1, NLE1, NLRC4, NLRP1, NLRP2, NLRP3, NLRP6, NLRP7, NLRP9, NME5, NMT1, NNMT, NOC2L, NOD1, NOD2, NOG, NOS2, NOS3, NOX1, NOX5, NPRL2, NPRL3, NQO1, NR4A1, NR4A2, NR5A2, NRAS, NRP1, NTRK1, OAS1, OGG1, OPA1, OPTN, ORMDL3, OTUB1, P2RX4, P2RX7, P2RY2, P4HB, PADI4, PAFAH1B2, PAK2, PARK7, PARL, PARP1, PARP2, PAWR, PCBP1, PCBP2, PCGF2, PDCD10, PDCD5, PDCD6, PDIA3, PDK1, PDK2, PDPK1, PDX1, PEA15, PEBP1, PERP, PEX10, PEX12, PEX2, PEX3, PEX6, PF4, PFKL, PGAM5, PHF21A, PIAS4, PIDD1, PIK3C2A, PIK3C3, PIK3CA, PIK3CB, PIK3CD, PIK3CG, PIK3R1, PIK3R2, PIK3R3, PIK3R4, PIK3R5, PINK1, PIP4K2A, PIP4K2B, PIP4K2C, PIR, PLA2G6, PLAUR, PLCG1, PLIN2, PLK2, PLK3, PLSCR3, PMAIP1, PML, POLB, POLDIP2, POR, PPARA, PPARD, PPIA, PPP1CA, PPP1R13L, PPP2R1A, PPP2R1B, PPP3CA, PPP3CB, PPP3CC, PPP3R2, PRDX1, PRDX2, PRDX6, PRKAA1, PRKAA2, PRKAB1, PRKACA, PRKACB, PRKACG, PRKAR1A, PRKAR1B, PRKAR2A, PRKAR2B, PRKCA, PRKCD, PRKD1, PRKDC, PRMT1, PRNP, PROC, PSAP, PSAT1, PSEN1, PSMD10, PSME3, PTEN, PTGS2, PTPN1, PTPN2, PTPN22, PTPRC, PYCARD, RAB39B, RAB3GAP1, RAB3GAP2, RAB7A, RAB8A, RAD9A, RAF1, RALB, RB1, RBCK1, RELA, RET, RFFL, RGS4, RHEB, RHOA, RHOT1, RHOT2, RIPK1, RIPK2, RIPK3, RNF113A, RNF146, RNF152, RNF31, RNF34, RNF41, ROCK1, ROCK2, ROS1, RPL26, RPL8, RPS27L, RPS3, RPS6KB1, RPS7, RPTOR, RRAGA, RRAGB, RRAGC, RRAGD, RRM2, RRP8, S100A8, S100A9, SAT1, SCAF11, SCD, SCFD1, SCOC, SCP2, SEC22B, SENP1, SESN1, SESN2, SESN3, SETD1B, SFN, SFPQ, SGMS1, SGPL1, SH3BP4, SH3GLB1, SHH, SIAH1, SIAH2, SIRT2, SIRT3, SIVA1, SKIL, SLC11A2, SLC1A5, SLC25A4, SLC25A5, SLC2A1, SLC2A14, SLC38A1, SLC39A8, SLC3A2, SLC8A1, SMAD3, SMAD7, SMCR8, SMG1, SNAI2, SNCA, SNRNP70, SNW1, SNX5, SNX6, SNX7, SOCS1, SOD1, SOD2, SORT1, SP1, SP100, SPTLC1, SQSTM1, SRC, SREBF1, SREBF2, SRXN1, SSTR3, STAT3, STEAP3, STK11, STK24, STK25, STK3, STK4, STMN1, STX4, SUPT5H, SUV39H1, SYVN1, TAB2, TAB3, TAF9, TAF9B, TBC1D14, TBC1D25, TBK1, TCF7L2, TECPR1, TERT, TF, TFAM, TFAP2A, TFEB, TFPT, TFR2, TFRC, TGFB1, TGFB2, TGFBR1, THBS1, TICAM1, TIMM50, TIMM9, TIMP2, TIMP3, TIRAP, TLR3, TLR4, TMBIM6, TNF, TNFAIP3, TNFRSF10A, TNFRSF10B, TNFRSF10C, TNFRSF10D, TNFRSF12A, TNFRSF1B, TNFRSF25, TNFSF10, TNFSF12, TOPORS, TP53, TP53BP2, TP53INP1, TP53INP2, TP63, TP73, TPCN1, TPCN2, TPT1, TRADD, TRAF1, TRAF2, TREM2, TRIAP1, TRIM13, TRIM27, TRIM32, TRIM5, TSC1, TSC2, TSC22D3, TSPO, TXNDC12, TXNIP, TXNRD1, TYROBP, UBB, UBC, UBE4B, UBQLN1, UBQLN2, UCHL1, ULK1, ULK2, UNC5B, URI1, USP10, USP30, USP33, USP47, USP7, UVRAG, VDAC1, VDAC2, VDAC3, VDR, VEGFA, VLDLR, VPS26A, VPS26B, VPS29, VPS35, WDR24, WFS1, WIPI1, WIPI2, WNT4, WWOX, WWTR1, XBP1, XIAP, YAP1, YBX3, YWHAE, ZBP1, ZEB1, ZFP36, ZMPSTE24, ZNF385A, ZNF622

Column: 42003_2024_5980_MOESM5_ESM.xlsx-S5-Unnamed_1
Genes (613): A2M, AARSD1, ABCA6, ABCC9, ABHD14A-ACY1, ABHD3, ACKR4, ACOT8, ACTA2, ADAMTS13, ADAT2, ADAT3, ADCK5, ADCYAP1R1, ADNP2, AFP, AGAP6, AGXT, AHCY, AKAP12, AKT3, ALB, ALG3, ALKBH6, ALKBH7, AMOTL1, ANAPC11, ANGPTL1, ANK2, ANKRD23, ANO9, AOC3, AP1S3, APOL6, ARHGAP20, ARHGEF25, ARK2N, ARRDC1, ASB13, ASCL2, ASPHD2, ATAT1, ATP2B4, ATP8B2, B2M, BACH2, BASP1, BBLN, BCHE, BCL10, BCL2A1, BCL7C, BEND6, BHMT2, BID, BIRC3, BMAL2, BNC2, BOC, BRI3BP, BTN3A1, C14orf132, C1R, C1S, C2CD4D, C8orf82, CACNA2D1, CADM3, CALD1, CAND1, CARS2, CASP1, CASP10, CASP7, CATSPER2, CAVIN1, CCBE1, CCDC14, CCDC150, CCDC68, CCDC80, CCL3, CCL4, CCL4L2, CCN2, CCNL2, CCSAP, CD2, CD226, CD274, CD3G, CD69, CD80, CD86, CD96, CDC42SE2, CDCP1, CDK10, CDK14, CDK5RAP3, CDO1, CEACAM3, CEP55, CEP76, CFH, CHAC2, CHCHD5, CHUK, CIAO2B, CIITA, CILP, CLDN11, CLDN3, CLEC4E, CLEC7A, CLINT1, CLIP3, CLIP4, CLMP, CNTD1, CNTN1, COLEC12, COMTD1, COX4I1, COX5B, CPEB1, CPNE1, CPNE7, CRISPLD2, CRYAB, CRYGS, CRYL1, CSAD, CST3, CTU1, CUTA, CXCL10, CXCL11, CXCL13, CXCL5, CXCL8, CXCL9, CXCR6, CYBB, CYC1, CYP1B1, CYRIA, D2HGDH, DAPK2, DAPP1, DCLK1, DCTN3, DCXR, DDR2, DDX51, DDX60, DECR2, DEPDC1, DHRSX, DHX34, DMAC1, DNAAF9, DNAJB5, DPEP1, DPM3, DPYSL3, DTWD2, DTX3L, DUS1L, DUSP23, DYNLRB1, DYNLT2, DZIP1, EBF3, ECHDC2, EDEM1, EFEMP1, EGFL8, EHD2, EIF4E3, EIF6, ELK3, ELOB, ELOVL4, ENDOG, ENGASE, ENTPD6, ERGIC3, ERI1, ESPN, EVC, EVC2, EVI2B, EXOSC4, EXOSC5, FAAH, FAM110B, FAS, FASLG, FBLN5, FBXL7, FCGR2A, FCGR3B, FCGRT, FECH, FERMT2, FGF1, FGF7, FGFR1, FILIP1, FIS1, FLRT2, FNDC1, FPR2, FRMD6, FXYD6, FYB1, GALNT1, GAP43, GAS1, GBP1, GBP4, GBP5, GFER, GFPT2, GJB1, GLI3, GLIS2, GLYCTK, GNB4, GPHRA, GPR143, GPR171, GPR35, GREM1, GRIN3A, GSDMB, GSKIP, GSS, GYPC, GZMA, HEG1, HIF1A, HLA-DMB, HLA-DRA, HPSE, HSD11B1L, HSD17B10, HSF4, HSPB8, HYAL2, ICOS, ID1, IDH3G, IDO1, IER3IP1, IFIT3, IFIT5, IFNG, IFNGR1, IGFBP5, IHH, IKBIP, IL15, IL18RAP, IL1B, IL1R1, IL1RN, IL2RA, IL2RB, INPP5J, IRF1, JAK2, JAM2, JAM3, JAZF1, JCAD, JPH4, KAT2A, KCNE4, KCTD9, KIF11, KIFC2, KIR2DL4, KLC4, KLHDC4, KLHL4, KLRD1, KRTAP5-1, KYNU, LAGE3, LAMTOR4, LAP3, LAYN, LCN12, LCP2, LHFPL6, LIX1L, LMOD1, LRCH2, LRRC4C, LSM7, LSM8, LYN, MAF, MAP1A, MAP1B, MAP1LC3A, MAP2K1, MAP2K4, MAP6, MAPK3, MCRIP2, MCU, MCUB, ME2, MEFV, MEIS1, MEOX2, METAP1D, METTL26, METTL4, MFAP5, MGAT4B, MGP, MICOS13, MIMS1, MISFA, MITF, MLST8, MMP1, MMP12, MOCOS, MOCS3, MOSPD3, MPDZ, MPG, MPST, MRAS, MRPL57, MRPS34, MSH5, MSN, MSRB3, MTLN, MXD1, MYL11, MYLK, MYO5A, NAP1L3, NAPG, NCBP2AS2, NDUFA3, NDUFB10, NDUFB7, NDUFV2, NECAB1, NECAB3, NEFH, NEXMIF, NEXN, NFKBIZ, NIBAN1, NICOL1, NKAPL, NKPD1, NMI, NOSIP, NPRL2, NR2F6, NR3C1, NR6A1, NRP1, NRP2, NSMCE1, NTHL1, NUBP2, NUDT14, NUDT16L1, OAS2, OSMR, OXLD1, PABPC1L, PABPC4L, PABPC5, PAFAH1B3, PALLD, PALMD, PARP14, PARP9, PARS2, PCDH9, PCSK1N, PDCD1LG2, PDE1A, PDF, PDLIM3, PDRG1, PEG3, PEX16, PGAM1, PGAP6, PGLS, PGR, PHLDB2, PIGT, PIK3AP1, PILRB, PKD2, PKNOX2, PKP2, PLAAT4, PLEK, PLEKHB2, PLEKHJ1, PLEKHO1, PLN, PLXDC2, PMP22, PPDPF, PPP1R14A, PPP1R16A, PPP1R18, PPP2R2B, PQBP1, PRDM1, PRDX5, PRELP, PRICKLE1, PRMT7, PROK2, PSMA7, PTAFR, PTGER1, PTGIS, PTGS2, PTPN22, PTPRC, PTPRM, PXMP4, QKI, QPRT, QTRT1, RAB27B, RAB5IF, RALY, RAP1B, RASGRP1, RBBP8, RBMS3, RHBDL1, RHOH, RHOJ, RIOK3, RMC1, RNF138, RNF150, RNF180, ROMO1, RPL13, RPL18, RPP25L, RPS21, RPS5, RPUSD1, RSPO3, RTL5, RXFP4, S100A8, S1PR1, SAMD9, SAMD9L, SAMSN1, SAPCD1, SCAND1, SCAP, SDHAF1, SEC24A, SEM1, SERPINB1, SERPINB8, SERPING1, SFXN1, SGMS1, SGMS2, SGPP2, SH2D1A, SHD, SKA1, SLA2, SLAMF7, SLC13A3, SLC1A7, SLC25A27, SLC30A7, SLC39A4, SLC39A5, SLC52A2, SLC9A9, SLIT2, SLIT3, SMCHD1, SMIM22, SOCS6, SPARCL1, SPART, SPIN2B, SPIRE2, SPOCK1, SRGN, SSBP4, SSNA1, SSPN, STARD10, STAT1, STAT4, STIL, STK17B, STON1, STS, SULF1, SV2B, SYNC, SYNE1, SYT11, TAF10, TAGAP, TAGLN, TAS2R4, TAS2R5, TBCB, TBX10, TC2N, TCF4, TENT5A, TGFB3, TH, THEMIS, THSD7A, TIFA, TIGIT, TIMM17B, TIMM21, TIMP2, TLE2, TLL1, TLR8, TMED7, TMEM160, TMEM176A, TMEM184A, TMEM187, TMEM238, TMEM53, TMEM9, TMTC1, TNFAIP8, TNFRSF9, TNIP3, TNNC2, TNS1, TPRN, TRAPPC2L, TRAPPC6A, TRAT1, TRIM69, TRMT1, TSEN2, TSHZ2, TSHZ3, TSPYL5, TTLL3, UBASH3B, UCKL1, UQCC4, URM1, USP14, USP18, VAPA, VEGFC, VGLL3, VIM, VNN2, VPS4B, VPS51, WARS1, WDR13, WDR27, WDR76, WIPF1, WWTR1, YES1, YIPF5, ZAR1, ZDHHC15, ZEB1, ZEB2, ZFHX4, ZFPM2, ZNF121, ZNF24, ZNF358, ZNF385D, ZNF414, ZNF524, ZNF667, ZNF677, ZNF692, ZNF728, ZNF771, ZNF789, ZSWIM3, ZWILCH

Column: 42003_2024_5980_MOESM5_ESM.xlsx-S5-Unnamed_2
Genes (618): A2M, AARSD1, ABCA6, ABCC9, ABHD14A-ACY1, ABHD3, ACKR4, ACOT8, ACTA2, ADAMTS13, ADAT2, ADAT3, ADCK5, ADCYAP1R1, ADNP2, AFP, AGAP6, AGXT, AHCY, AKAP12, AKT3, ALB, ALG3, ALKBH6, ALKBH7, AMOTL1, ANAPC11, ANGPTL1, ANK2, ANKRD23, ANO9, AOC3, AP1S3, APOL6, ARHGAP20, ARHGEF25, ARK2N, ARRDC1, ASB13, ASCL2, ASPHD2, ATAT1, ATP2B4, ATP8B2, B2M, BACH2, BASP1, BBLN, BCHE, BCL10, BCL2A1, BCL7C, BEND6, BHMT2, BID, BIRC3, BMAL2, BNC2, BOC, BRI3BP, BTN3A1, C14orf132, C1R, C1S, C2CD4D, C8orf82, CACNA2D1, CADM3, CALD1, CAND1, CARS2, CASP1, CASP10, CASP7, CATSPER2, CAVIN1, CCBE1, CCDC14, CCDC150, CCDC68, CCDC80, CCL3, CCL4, CCL4L2, CCN2, CCNL2, CCSAP, CD2, CD226, CD274, CD3G, CD69, CD80, CD86, CD96, CDC42SE2, CDCP1, CDK10, CDK14, CDK5RAP3, CDO1, CEACAM3, CEP55, CEP76, CFH, CHAC2, CHCHD5, CHUK, CIAO2B, CIITA, CILP, CLDN11, CLDN3, CLEC4E, CLEC7A, CLINT1, CLIP3, CLIP4, CLMP, CNTD1, CNTN1, COLEC12, COMTD1, COX4I1, COX5B, CPEB1, CPNE1, CPNE7, CRISPLD2, CRYAB, CRYGS, CRYL1, CSAD, CST3, CTU1, CUTA, CXCL10, CXCL11, CXCL13, CXCL5, CXCL8, CXCL9, CXCR6, CYBB, CYC1, CYP1B1, CYP2D7, CYRIA, D2HGDH, DAPK2, DAPP1, DCLK1, DCTN3, DCXR, DDR2, DDX51, DDX60, DECR2, DEPDC1, DHRSX, DHX34, DMAC1, DNAAF9, DNAJB5, DPEP1, DPM3, DPYSL3, DTWD2, DTX3L, DUS1L, DUSP23, DYNLRB1, DYNLT2, DZIP1, EBF3, ECHDC2, EDEM1, EFEMP1, EGFL8, EHD2, EIF4E3, EIF6, ELK3, ELOB, ELOVL4, ENDOG, ENGASE, ENTPD6, ERGIC3, ERI1, ESPN, EVC, EVC2, EVI2B, EXOSC4, EXOSC5, FAAH, FAM110B, FAS, FASLG, FBLN5, FBXL7, FCGR2A, FCGR3B, FCGRT, FECH, FERMT2, FGF1, FGF7, FGFR1, FILIP1, FIS1, FLRT2, FNDC1, FPR2, FRMD6, FXYD6, FYB1, GALNT1, GAP43, GAS1, GBP1, GBP4, GBP5, GFER, GFPT2, GJB1, GLI3, GLIS2, GLYCTK, GNB4, GPHRA, GPR143, GPR171, GPR35, GREM1, GRIN3A, GSDMB, GSKIP, GSS, GYPC, GZMA, HEG1, HIF1A, HLA-DMB, HLA-DRA, HPSE, HSD11B1L, HSD17B10, HSF4, HSPB8, HYAL2, ICOS, ID1, IDH3G, IDO1, IER3IP1, IFIT3, IFIT5, IFNG, IFNGR1, IGFBP5, IHH, IKBIP, IL15, IL18RAP, IL1B, IL1R1, IL1RN, IL2RA, IL2RB, INPP5J, IRF1, JAK2, JAM2, JAM3, JAZF1, JCAD, JPH4, KAT2A, KCNE4, KCTD9, KIF11, KIFC2, KIR2DL4, KLC4, KLHDC4, KLHL4, KLRD1, KRTAP5-1, KYNU, LAGE3, LAMTOR4, LAP3, LAYN, LCN12, LCP2, LHFPL6, LIX1L, LMOD1, LRCH2, LRRC4C, LSM7, LSM8, LYN, MAF, MAP1A, MAP1B, MAP1LC3A, MAP2K1, MAP2K4, MAP6, MAPK3, MCRIP2, MCU, MCUB, ME2, MEFV, MEIS1, MEOX2, METAP1D, METTL26, METTL4, MFAP5, MGAT4B, MGP, MICOS13, MIMS1, MISFA, MITF, MLST8, MMP1, MMP12, MOCOS, MOCS3, MOSPD3, MPDZ, MPG, MPST, MRAS, MRPL57, MRPS34, MSH5, MSN, MSRB3, MT-CO2, MT-ND2, MT-ND4, MTLN, MXD1, MYL11, MYLK, MYO5A, NAP1L3, NAPG, NCBP2AS2, NDUFA3, NDUFB10, NDUFB7, NDUFV2, NECAB1, NECAB3, NEFH, NEXMIF, NEXN, NFKBIZ, NIBAN1, NICOL1, NKAPL, NKPD1, NMI, NOSIP, NPRL2, NR2F6, NR3C1, NR6A1, NRP1, NRP2, NSMCE1, NTHL1, NUBP2, NUDT14, NUDT16L1, OAS2, OSMR, OXLD1, PABPC1L, PABPC4L, PABPC5, PAFAH1B3, PALLD, PALMD, PARP14, PARP9, PARS2, PCDH9, PCSK1N, PDCD1LG2, PDE1A, PDF, PDLIM3, PDRG1, PEG3, PEX16, PGAM1, PGAP6, PGLS, PGR, PHLDB2, PIGT, PIK3AP1, PILRB, PKD2, PKNOX2, PKP2, PLAAT4, PLEK, PLEKHB2, PLEKHJ1, PLEKHO1, PLN, PLXDC2, PMP22, PPDPF, PPP1R14A, PPP1R16A, PPP1R18, PPP2R2B, PQBP1, PRDM1, PRDX5, PRELP, PRICKLE1, PRMT7, PROK2, PSMA7, PTAFR, PTGER1, PTGIS, PTGS2, PTPN22, PTPRC, PTPRM, PXMP4, QKI, QPRT, QTRT1, RAB27B, RAB5IF, RALY, RAP1B, RASGRP1, RBBP8, RBMS3, RHBDL1, RHOH, RHOJ, RIOK3, RMC1, RNF138, RNF150, RNF180, ROMO1, RPL13, RPL18, RPP25L, RPS21, RPS5, RPUSD1, RSPO3, RTL5, RXFP4, S100A8, S1PR1, SAMD9, SAMD9L, SAMSN1, SAPCD1, SCAND1, SCAP, SDHAF1, SEC24A, SEM1, SERPINB1, SERPINB8, SERPING1, SFXN1, SGMS1, SGMS2, SGPP2, SH2D1A, SHD, SKA1, SLA2, SLAMF7, SLC13A3, SLC1A7, SLC25A27, SLC30A7, SLC39A4, SLC39A5, SLC52A2, SLC9A9, SLIT2, SLIT3, SMCHD1, SMIM22, SOCS6, SOD2, SPARCL1, SPART, SPIN2B, SPIRE2, SPOCK1, SRGN, SSBP4, SSNA1, SSPN, STARD10, STAT1, STAT4, STIL, STK17B, STON1, STS, SULF1, SV2B, SYNC, SYNE1, SYT11, TAF10, TAGAP, TAGLN, TAS2R4, TAS2R5, TBCB, TBX10, TC2N, TCF4, TENT5A, TGFB3, TH, THEMIS, THSD7A, TIFA, TIGIT, TIMM17B, TIMM21, TIMP2, TLE2, TLL1, TLR8, TMED7, TMEM160, TMEM176A, TMEM184A, TMEM187, TMEM238, TMEM53, TMEM9, TMTC1, TNFAIP8, TNFRSF9, TNIP3, TNNC2, TNS1, TPRN, TRAPPC2L, TRAPPC6A, TRAT1, TRIM69, TRMT1, TSEN2, TSHZ2, TSHZ3, TSPYL5, TTLL3, UBASH3B, UCKL1, UQCC4, URM1, USP14, USP18, VAPA, VEGFC, VGLL3, VIM, VNN2, VPS4B, VPS51, WARS1, WDR13, WDR27, WDR76, WIPF1, WWTR1, YES1, YIPF5, ZAR1, ZDHHC15, ZEB1, ZEB2, ZFHX4, ZFPM2, ZNF121, ZNF24, ZNF358, ZNF385D, ZNF414, ZNF524, ZNF667, ZNF677, ZNF692, ZNF728, ZNF771, ZNF789, ZSWIM3, ZWILCH
